Paper: PMC13520305 (part 2 of 2)
Source: Rummagene, which extracts columns of genes from supplementary tables. Genes are given as human symbols even where the study used another organism, and not in the table's order.

Column: 13046_2026_3763_MOESM1_ESM.xlsx-Atirmociclib_1μM_72Hr-gene_id
Genes (544): ABCC8, ABHD1, ABTB2, ACE2, ACOX2, ACP3, AEN, AHNAK2, AKAP12, AKAP5, ALDH5A1, ALDOC, ALKBH8, ALPK2, AMACR, AMPD3, ANGPT2, ANK1, ANO7, ANO9, ANP32E, ARHGAP19, ARHGDIG, ARHGEF38, ARHGEF39, ARID3C, ARL6IP6, ARMH1, ARRDC4, ASF1B, ASNS, ASPM, ATAD2, ATP4A, AURKA, AURKB, BCAS1, BCHE, BEST4, BIRC5, BMAL2, BMPR1B, BMX, BORA, BRDT, BRIP1, BRSK2, BTG3, C1QL1, CACNA1G, CALCOCO1, CAMK2B, CAMK2N1, CAMKK2, CAMKV, CARNS1, CARTPT, CASP10, CBR3, CCDC159, CCDC74B, CCDC9B, CCNA2, CCNE2, CCNF, CCNG2, CDC20, CDC25A, CDC45, CDC7, CDCA2, CDCA3, CDCA5, CDK1, CDKN2C, CDKN3, CDT1, CENPA, CENPE, CENPF, CENPM, CENPU, CEP295NL, CEP55, CERK, CERS1, CERS4, CES3, CES4A, CFAP251, CFAP69, CHAC1, CHAF1B, CHEK1, CHRNA5, CHRNE, CKAP2L, CLSPN, CNBD1, CNTNAP2, COL16A1, COL18A1, COL6A1, COLEC12, COXFA4L2, CPS1, CRELD1, CRYAB, CSTA, CXCL12, CYP1A1, CYP3A5, CYP4F8, DDB2, DDO, DEK, DEPDC1B, DHRS2, DIAPH3, DIO1, DIO3, DLGAP5, DNAH8, DNALI1, DOCK11, DONSON, DPYSL4, DTNA, DTX3, DUSP9, DYNC2I2, E2F1, E2F2, E2F7, E2F8, ELF5, EME2, ENPP3, ENPP5, EPS8L1, ESPL1, EXO1, EZH2, FADS1, FAM111B, FAM177B, FAM184B, FAXDC2, FBLIM1, FBXO5, FCHSD2, FDXACB1, FEN1, FLRT2, FOS, FOSL2, FOXM1, FOXN4, FSIP1, FSTL1, FZD8, GABARAPL1, GABRA2, GDF15, GGT1, GINS1, GINS2, GINS3, GJB1, GLI3, GNB4, GOLGA8A, GOLGA8B, GPR143, GPSM2, GPX8, GRIK2, GRIN3A, GRPR, GSDMB, GTSE1, H1-2, H1-4, H1-5, H1-6, H2AC11, H2AC12, H2AC13, H2AC14, H2AC15, H2AC16, H2AC17, H2AC18, H2AC20, H2AC21, H2AC4, H2AC6, H2AC7, H2AC8, H2AX, H2BC11, H2BC12, H2BC13, H2BC14, H2BC15, H2BC17, H2BC18, H2BC26, H2BC3, H2BC4, H2BC5, H2BC6, H2BC7, H2BC8, H3-7, H3C1, H3C10, H3C11, H3C12, H3C13, H3C15, H3C2, H3C3, H3C4, H4C1, H4C11, H4C2, H4C3, H4C5, H4C8, HAUS1, HAUS4, HBQ1, HELLS, HEPH, HIRIP3, HJURP, HMGB2, HMGN2, HOXA10, HSD17B14, HSD17B6, HSF4, HSH2D, HTR5A, ID1, ID2, ID3, IDUA, IFIT2, IFITM1, IGF1, IGF2, IGFBP3, IL32, INAVA, IQCN, IQGAP3, ISG20, ITPR3, KAZALD1, KCNH8, KCNN2, KCP, KIF11, KIF14, KIF15, KIF18B, KIF20A, KIF23, KIF2C, KIF4A, KIF5C, KIFC1, KITLG, KLF5, KLK2, KLK3, KNL1, KRT14, KRT6C, LACC1, LCP1, LDHD, LGALS3BP, LGALS8, LMNB1, LRP4, LRRC7, MAF, MALL, MAP3K12, MAPK10, MAPK15, MBNL2, MCF2L, MCM10, MCUB, MDK, MELK, MID1, MIPEP, MKI67, MMP24, MMP7, MND1, MNMIP1, MNS1, MOGAT2, MROH7, MT2A, MUC3A, MVP, MXD3, MYB, MYBL2, MYEF2, MYOD1, NAT2, NATD1, NBPF19, NCAPD2, NCAPG, NCKAP5L, NDC80, NDRG1, NEIL3, NEURL1B, NFASC, NHLRC4, NMNAT2, NMU, NOS3, NOTCH2NLC, NOTCH3, NQO1, NRBP2, NRGN, NRM, NRP1, NTNG1, NUF2, NUP62CL, NUSAP1, OAS3, OLFM2, OPTN, OR51E1, OR51E2, ORC1, OSBPL3, P3H2, PAK3, PAQR4, PBK, PCDH11X, PCDH11Y, PCDH7, PCDHB15, PCK2, PCLAF, PCNA, PDZK1IP1, PFKFB4, PGGHG, PHGDH, PHGR1, PIF1, PIK3AP1, PIK3IP1, PKMYT1, PLA2G2A, PLA2G4D, PLEKHA6, PLK1, PLK2, PLK3, PLOD2, PLXNB3, PMAIP1, PNPLA3, PNPLA7, PNRC1, POTEE, POTEF, POTEG, POTEH, POTEI, POTEJ, POTEM, POU5F1B, PPFIA4, PRC1, PRIM1, PRRG4, PSAT1, PSMC3IP, PSRC1, PTGFR, PTTG1, PXDN, PYROXD2, QNG1, QSER1, RAB26, RARB, RASD1, RASL10B, RBPMS2, RELL1, REPS2, RGS11, RGS2, RIPOR2, RLN1, RLN2, RNF150, RPP25, RRM2, RSPH1, RTN2, RUMY3, RUMY4, S100P, S1PR3, SACK1D, SAP30, SCARA3, SCARF1, SCNN1G, SEC31B, SERPINE2, SESN1, SESN3, SFTPA2, SFXN3, SHC2, SHFL, SKA1, SKA2, SKA3, SLC13A3, SLC16A3, SLC16A6, SLC1A4, SLC1A5, SLC22A10, SLC22A3, SLC22A31, SLC23A1, SLC2A12, SLC44A4, SLC45A2, SLC4A3, SLC51A, SLC5A1, SLC6A9, SLC7A11, SLC7A5, SLFN5, SLIT1, SMC4, SMIM3, SP8, SPAG16, SPC24, SPC25, SPIN4, SPOCK1, SRCIN1, SRSF12, STAMBPL1, STAT5A, STING1, STMN1, STON1, SYDE2, SYT4, TCF19, TENM1, TFF3, THRSP, TICRR, TK1, TLL1, TLL2, TMC4, TMEFF2, TMEM45B, TMEM59L, TMEM88, TMPO, TMPRSS2, TNFRSF14, TNFRSF19, TNFSF15, TNS1, TOP2A, TP53INP1, TPM2, TPX2, TRIM68, TRPM8, TUBA1A, TUBA1B, TUBB3, TUBB4A, TXNIP, TYMS, UBE2C, UBE2S, UBE2T, UBR7, UGT2B10, UGT2B11, UGT2B15, UGT2B17, UGT2B28, UGT8, UHRF1, UNC80, UPK3A, USP1, UTY, VANGL2, VSTM2L, VWA7, VWF, WDR76, WEE1, ZBTB47, ZMAT1, ZNF208, ZNF367, ZNF506, ZNF556, ZNF608, ZNF676, ZNF681, ZNF785, ZNF93, ZP1, ZPLD1, ZWINT

Column: 13046_2026_3763_MOESM1_ESM.xlsx-Atirmociclib_2μM_72Hr-gene_id
Genes (660): ABCC8, ABTB2, ACE2, ACOX2, ACTA2, ACTRT3, ADAM7, ADAMTS1, AHNAK2, AIDA, AKAP12, AKAP5, ALDOC, ALPK2, AMACR, ANG, ANGPT2, ANK1, ANLN, ANO6, ANO7, ANO9, ANP32E, ANXA9, APOF, APOL3, APOL6, ARC, ARHGAP11B, ARHGAP19, ARHGAP20, ARHGDIG, ARHGEF28, ARHGEF38, ARHGEF39, ARID3C, ARL6IP6, ARMCX4, ARMH1, ARRDC4, ASF1B, ASMTL, ASNS, ASPM, ATAD2, ATP1B1, ATP4A, AURKA, AURKB, B3GLCT, BARX2, BCAS1, BCHE, BEST4, BIRC3, BIRC5, BLM, BMAL2, BMPR1B, BMX, BNIP3, BRCA1, BRIP1, BRSK1, BRSK2, BST2, BTG3, BUB1B, C1QL1, CACNA1G, CAMK2B, CAMK2N1, CAMKK2, CAMKV, CARTPT, CBR3, CCDC159, CCDC74B, CCDC9B, CCNA2, CCNE2, CCNF, CCNJ, CDC20, CDC25A, CDC42EP1, CDC45, CDC6, CDC7, CDCA2, CDCA3, CDCA4, CDCA5, CDCA7, CDCA7L, CDCA8, CDH7, CDHR1, CDK1, CDK2, CDKAL1, CDKN2A, CDKN2C, CDKN3, CDSN, CDT1, CENPA, CENPE, CENPF, CENPH, CENPI, CENPM, CENPU, CEP55, CERS4, CES4A, CFAP251, CFAP69, CHAC1, CHAF1B, CHEK1, CHRNA5, CKAP2L, CLIC4, CLSPN, CMPK2, CNBD1, CNTLN, CNTNAP2, COL18A1, COL6A1, COLEC12, CORO1A, COXFA4L2, CPS1, CRELD1, CRLF3, CRYAB, CSF2RB, CSGALNACT1, CTSC, CTSF, CXCL10, CYP11A1, CYP1A2, CYP4F8, DDB2, DDO, DDX60L, DEK, DEPDC1B, DHFR, DHRS2, DIAPH3, DIO1, DIO3, DLGAP5, DMBX1, DNAH8, DNALI1, DNM3, DOCK11, DONSON, DPY19L1, DPYSL2, DPYSL4, DTL, DTNA, DTX3, DUSP9, DYNC2I2, E2F1, E2F2, E2F7, E2F8, EBF2, ELF5, ELOVL5, EME2, EMP2, ENPP5, EPS8L1, ESCO2, ESPL1, ETS1, EXO1, EZH2, F8A2, FADS1, FAM107A, FAM111B, FAM177B, FAM184B, FANCI, FBLIM1, FBLN7, FBXO5, FCHSD2, FDXACB1, FEN1, FER1L6, FGD1, FLRT1, FOS, FOSL2, FOXM1, FOXN4, FRMD5, FSIP1, FSTL1, FZD8, GABARAPL1, GABRA2, GABRE, GAGE13, GAS2L3, GDF15, GGT1, GINS1, GINS2, GINS3, GJB1, GJC1, GLI3, GLYATL1, GNMT, GOLGA8A, GOLGA8B, GPNMB, GPR137B, GPR161, GPR19, GPSM2, GPT, GPX8, GRIK2, GRIN3A, GSDMB, GTSE1, H1-2, H1-4, H1-5, H1-6, H2AC11, H2AC12, H2AC13, H2AC14, H2AC15, H2AC16, H2AC17, H2AC18, H2AC20, H2AC21, H2AC4, H2AC6, H2AC7, H2AC8, H2AX, H2BC11, H2BC12, H2BC13, H2BC14, H2BC15, H2BC17, H2BC18, H2BC26, H2BC3, H2BC4, H2BC5, H2BC6, H2BC7, H2BC8, H3-7, H3C1, H3C10, H3C11, H3C12, H3C13, H3C15, H3C2, H3C3, H3C4, H4C1, H4C11, H4C2, H4C3, H4C5, H4C8, HAUS1, HAUS4, HBQ1, HDGFL3, HDX, HELLS, HEXIM1, HIRIP3, HJURP, HMGB2, HMGN2, HMMR, HNRNPD, HNRNPH3, HOGA1, HOXA10, HSD17B6, HSH2D, HSPB8, HTR5A, IDUA, IFIT1, IFIT2, IFIT3, IGF1, IGF2, IGFBP3, IL17RB, IL32, INAVA, INCENP, IQCC, IQCN, IQGAP1, IQGAP3, IRGM, IRS4, ITGA7, ITPR3, KANK2, KAZALD1, KCNC2, KCNH8, KCNN2, KIF11, KIF14, KIF15, KIF18B, KIF20A, KIF23, KIF2C, KIF4A, KIF5C, KIFC1, KITLG, KLK2, KLK3, KNL1, KNTC1, KRT14, KRT6C, LCP1, LDHD, LEF1, LGALS8, LHX2, LMNB1, LRP4, LRRC7, LRRCC1, LZTS1, MAF, MAGOHB, MAP2K6, MAP3K12, MAP3K4, MAPK10, MAPK15, MBNL2, MCF2L, MCM10, MDC1, MDK, MELK, MICAL1, MID1, MIPEP, MKI67, MMP24, MMP7, MND1, MOGAT2, MTHFD1L, MUC3A, MVP, MXD3, MYBL2, MYEF2, MYOD1, NAT2, NATD1, NBPF19, NCAPD2, NCAPG, NCKAP5L, NDC80, NDE1, NDRG1, NEIL3, NEK2, NEMP2, NES, NEU1, NEURL1B, NEURL3, NFASC, NMU, NOS3, NOTCH2NLC, NPPC, NQO1, NRBP2, NRGN, NRM, NRTN, NTNG1, NUF2, NUP62CL, NUSAP1, OAS3, OASL, OLFM2, OPN3, OR51E1, OR51E2, ORC1, OSBPL6, P3H2, PAQR4, PARP10, PBK, PCDH11X, PCDH11Y, PCDH7, PCDHB15, PCK2, PCLAF, PCNA, PCSK1N, PDIA2, PDZK1IP1, PFKFB4, PGGHG, PHGDH, PHGR1, PIF1, PIK3AP1, PIK3IP1, PKMYT1, PLA2G2A, PLA2G4D, PLCL2, PLEKHA6, PLEKHG2, PLK1, PLK3, PLOD2, PLP2, PLXNB3, PMAIP1, PNPLA7, PNRC1, POLD3, POLE2, POLN, POTEE, POTEF, POTEG, POTEH, POTEI, POTEJ, POTEM, POU5F1B, PPFIA4, PRC1, PRIM1, PRIMA1, PRR11, PRR16, PRRG4, PSAT1, PSIP1, PSMC3IP, PSRC1, PTGFR, PTPRB, PTTG1, QSER1, RAB26, RAB27A, RACGAP1, RAD51AP1, RAD54L, RAET1L, RARB, RASD1, RBBP8, RBL1, RELL1, REPS2, RFC5, RGMA, RGS11, RGS2, RGS5, RHPN1, RIPK4, RIPOR2, RLN1, RLN2, RNF150, RNFT2, RPP25, RRM1, RRM2, RSPH1, RTKN2, RUMY1, RUMY2, RUMY3, RUMY4, RUSC1, S1PR3, SACK1D, SCARA3, SCML2, SDC1, SDC2, SDK1, SDR9C7, SEC31B, SERPIND1, SFXN3, SH3RF3, SHFL, SKA1, SKA2, SKA3, SLC16A3, SLC1A4, SLC1A5, SLC22A10, SLC22A23, SLC22A3, SLC22A31, SLC23A1, SLC2A12, SLC2A13, SLC44A4, SLC45A2, SLC4A3, SLC51A, SLC6A9, SLC7A11, SLC7A5, SLF1, SLFN5, SMC4, SNX7, SOX8, SPAG16, SPARC, SPATA18, SPC24, SPC25, SPIN4, SPOCK1, SRCIN1, ST6GAL1, ST8SIA4, STAG1, STAMBPL1, STAT5A, STEAP4, STING1, STMN1, STON1, STOX1, SYCE2, SYDE2, TAS1R1, TBX15, TCAF2, TCF19, TCHH, TENM1, TFF3, THRSP, TICRR, TK1, TLCD3B, TLL1, TLL2, TMC4, TMEFF2, TMEM140, TMEM38A, TMEM45B, TMEM88, TMPO, TMPRSS2, TMSB15A, TNFRSF13C, TNFRSF14, TNFRSF19, TNFSF15, TNS1, TOP2A, TP53INP1, TPM2, TPX2, TRIM49D2, TROAP, TRPM8, TSPAN5, TTN, TTPA, TUBA1A, TUBA1B, TUBB3, TUBB4A, TWIST1, TXNIP, TYMS, UBE2C, UBE2S, UBE2T, UBR7, UCP3, UGT2B11, UGT2B15, UGT2B17, UGT2B28, UGT8, UHRF1, ULBP1, UNC80, UPK3A, USP1, USP43, UTY, VSTM2L, VWA7, VWF, WDHD1, WDR76, ZDHHC8, ZMAT1, ZNF135, ZNF185, ZNF208, ZNF276, ZNF367, ZNF506, ZNF556, ZNF578, ZNF608, ZNF676, ZNF681, ZNF93, ZP1, ZWINT

Column: 13046_2026_3763_MOESM1_ESM.xlsx-AU2-94_1μM_72Hr-gene_id
Genes (251): ABCC8, ABHD1, ACOX2, AHNAK2, AKAP12, AKAP5, ALDH5A1, ALDOC, ANGPT2, ANO9, ARHGDIG, ARHGEF38, ARMH1, AS3MT, ASNS, ASPH, ATP4A, BEST4, BMPR1B, BNIP3, BRSK2, CACNA1G, CACNG4, CAMK2B, CAMKV, CARTPT, CBR3, CCDC159, CCDC191, CCNG2, CDC45, CDKN2C, CERK, CERS4, CES3, CES4A, CFAP251, CFAP70, CHRNA5, CHRNE, CMPK2, COXFA4L2, CYP1A1, CYP1A2, CYP3A5, DHRS2, DIO1, DIO3, DOC2A, DPYSL4, DTX3, ENPP3, EPS8L1, ESPN, F8A3, FA2H, FAM177B, FAM184B, FCGRT, FMOD, FOS, FSCN2, FSTL1, GABRA2, GCG, GDF15, GJB1, GLI3, GOLGA8A, GPR37, GRIN3A, GRPR, GSDMB, H1-5, H1-6, H2AC12, H2AC14, H2AC16, H2AC4, H2AC8, H2AX, H2BC11, H2BC14, H2BC17, H2BC18, H2BC3, H2BC6, H2BC7, H2BC8, H3C12, H3C15, H3C2, H3C3, H3C4, H4C1, HSD17B14, HSH2D, HTR5A, ID1, ID2, ID3, IFITM2, IGFBP3, IL32, IQCN, ISG20, ITGA7, KCNC2, KCNH8, KCP, KDM3A, KLF5, KLK2, KLK3, KRT14, LCN12, LCP1, LOX, LRRC7, MAF, MAJIN, MAP3K12, MAPK10, MBNL2, MCF2L, MCUB, MDK, MEGF6, MID1, MIPEP, MMP24, MMP7, MPIG6B, MYB, MYEF2, MYOD1, NATD1, NDRG1, NFASC, NHLRC4, NRP1, NTNG1, OLFM2, OR51E1, OR51E2, P4HA1, PAK3, PAQR5, PCDH11Y, PCDH7, PCDHB15, PDIA2, PDZK1IP1, PFKFB4, PHGR1, PIK3IP1, PLA2G2A, PLA2G4D, PLEKHA2, PLEKHA6, PLOD2, PNPLA3, PNPLA7, POTEE, POTEF, POTEG, POTEI, POTEM, PPFIA4, PRPH, PRRG4, PXDN, PYROXD2, QSER1, RASD1, RBP5, REPS2, RGS11, RGS2, RIN2, RIPOR2, RLN1, RLN2, RRM2, S1PR3, SCNN1B, SCNN1G, SFXN3, SHC2, SHFL, SLC13A3, SLC16A3, SLC1A5, SLC22A10, SLC2A12, SLC2A13, SLC4A3, SLC51A, SLC7A11, SLC7A5, SLIT1, SMIM3, SPRY4, SRCIN1, STAT5A, STC1, SYDE1, SYDE2, SYT17, SYT4, TENM1, TFF3, TGM2, TGM3, THRSP, TMC7, TMEFF2, TMEM45B, TMEM91, TMPRSS2, TNFRSF14, TNFRSF19, TNFSF15, TNS1, TOX3, TPM2, TRPM8, TSC22D3, TUBB4A, TXNIP, UGT2B10, UGT2B11, UGT2B15, UGT2B17, UGT2B28, UPK3A, UTY, VANGL2, VEGFB, VSTM2L, VWA5B1, VWA7, YPEL2, ZBTB20, ZMAT1, ZMYND12, ZNF135, ZNF506, ZNF608, ZNF681, ZNF785

Column: 13046_2026_3763_MOESM1_ESM.xlsx-AU2-94_2μM_72Hr-gene_id
Genes (223): ABCC8, ABHD1, ACOX2, AKAP12, AKAP5, ALDOC, ALPK2, AMPD3, ANGPT2, ANK1, ARHGDIG, ARHGEF38, ARMH1, AS3MT, ASNS, ATP4A, BEST4, BMPR1B, BNIP3, BRDT, BRSK2, C1QTNF1, CAMK2B, CAPN3, CARTPT, CBR3, CCNG2, CDKN2C, CELF6, CERK, CES4A, CFAP251, CHAC1, COL16A1, COL18A1, COL7A1, CORO1A, COXFA4L2, CYP1A1, CYP1A2, CYP3A5, DAPL1, DHRS2, DIO1, DIO3, DNALI1, DPYSL4, DTNA, DTX3, DZIP3, ELF5, ENPP3, EPS8L1, ESPN, FAM177B, FAM184B, FBLIM1, FOS, FSTL1, FZD8, GJB1, GLI3, GOLGA8A, GPR37, GRIN3A, GRPR, GSDMB, H1-5, H1-6, H2AC14, H2AC16, H2AC4, H2AC8, H2BC14, H2BC17, H2BC18, H2BC6, H2BC7, H3C12, H3C15, H3C4, H4C1, HSH2D, HTR5A, ID1, ID3, IGFBP3, IL32, IQCN, ISG20, KCNH8, KCP, KLF5, KLK2, KLK3, KRT14, LCP1, LOX, LRRC7, MAF, MAP3K12, MAP7D2, MBNL2, MCF2L, MDK, MID1, MIPEP, MMP24, MMP7, MYB, MYEF2, MYOD1, NAT2, NATD1, NDRG1, NFASC, NHLRC4, NMNAT2, NTNG1, OR51E1, OR51E2, OSBPL6, P4HA1, PCDH11X, PCDH11Y, PCDH7, PCDHB15, PDIA2, PDZK1IP1, PFKFB4, PHGR1, PLA2G2A, PLA2G4D, PLEKHA2, PLEKHA6, PLOD2, PNPLA3, POTEE, POTEF, POTEG, POTEH, POTEI, POTEJ, POTEM, PPFIA4, PRPH, PSAT1, PTPRB, PXDN, QSER1, RASD1, RASL10B, REPS2, RGS11, RGS2, RIPOR2, RLN1, RLN2, S1PR3, SCNN1G, SCUBE1, SCX, SFXN3, SHFL, SLC16A3, SLC16A7, SLC1A4, SLC1A5, SLC2A12, SLC2A13, SLC4A3, SLC51A, SLC7A11, SLC7A5, SMIM3, SP8, SPAG16, SPRED3, SPRY4, SPTBN5, SRCIN1, ST6GAL1, STAT5A, STC1, STING1, STRC, SV2C, SYT4, TENM1, TFF3, TGM3, THRSP, TLL1, TMEFF2, TMEM45B, TMEM91, TMPRSS2, TNFRSF14, TNFRSF19, TNS1, TOX3, TPM2, TRPM8, TWIST1, TXNIP, TYRP1, UGT2B10, UGT2B11, UGT2B15, UGT2B17, UGT2B28, UNC5A, UNC80, UTY, VANGL2, VSTM2L, VWA7, VWF, ZMAT1, ZNF506, ZNF608, ZNF785, ZP1

Column: 13046_2026_3763_MOESM1_ESM.xlsx-Ribociclib_2μM_72Hr-gene_id
Genes (303): ABCC8, ABHD1, ACOX2, ACP3, ADAM7, ADRA1A, AKAP12, AKAP5, ALDOC, ALPK2, ANGPT2, ANK1, ANO7, ARC, ARHGDIG, ARL4A, ARMH1, ASNS, ASPH, BEST4, BMAL2, BMPR1B, BMX, BNIP3, BRSK2, C1QL1, CACNG4, CAMK2B, CARTPT, CBR3, CCDC159, CCDC9B, CCNA2, CCNE2, CD177, CDCA3, CDKN2A, CDKN2C, CDKN3, CERS4, CES4A, CFAP251, CFAP69, CHAC1, CHAF1B, COXFA4L2, CPLX3, CRISPLD2, CRYAB, CSGALNACT1, CSTA, CYP3A5, CYP4F8, DHRS2, DIO1, DIO3, DNAH8, DNALI1, DNM3, DPYSL4, DTNA, DYNC2I2, E2F2, E2F7, E2F8, ELF5, ELOVL5, EME2, ENPP3, EPS8L1, ETS1, FAM184B, FBLIM1, FBXO5, FOS, FOSL2, FOXM1, FSIP1, FSTL1, FZD8, GABRD, GARS1, GGT1, GJB1, GLI3, GOLGA8A, GOLGA8B, GPT, GPX8, GRIN3A, GRPR, GSDMB, H1-4, H1-5, H1-6, H2AC11, H2AC12, H2AC13, H2AC14, H2AC16, H2AC17, H2AC18, H2AC4, H2AC7, H2AC8, H2AX, H2BC11, H2BC12, H2BC13, H2BC14, H2BC17, H2BC18, H2BC26, H2BC5, H2BC6, H2BC7, H2BC8, H3C1, H3C10, H3C11, H3C12, H3C13, H3C15, H3C2, H3C3, H3C4, H4C1, H4C11, H4C2, H4C3, H4C8, HMGB2, HOXA10, HSD17B6, HSH2D, HTR5A, IFITM2, IGFBP3, IL32, INAVA, IPCEF1, IQCN, KCND2, KCNH8, KCNN2, KCNT1, KHDRBS3, KIF15, KLK2, KLK3, KRT14, KRT6C, LACC1, LCP1, LMAN1L, LOX, LRRC7, LTF, MAF, MAP3K12, MAPK10, MBNL2, MDK, MELK, MICAL1, MIPEP, MKI67, MMP24, MMP7, MNMIP1, MOGAT2, MT1G, MYB, MYBL2, MYEF2, MYO15A, MYOD1, NAB1, NDRG1, NEIL3, NFASC, NHLRC4, NMU, NQO1, NRGN, NRM, NRP1, NTNG1, OR51E1, OR51E2, PARP10, PCDH11Y, PCDH7, PCK2, PCLAF, PCNA, PDIA2, PDZK1IP1, PFKFB4, PGGHG, PHGDH, PHLDB2, PIK3AP1, PIK3IP1, PLA2G2A, PLA2G4D, PLEKHA6, PLOD2, PLXNB3, PMAIP1, PNPLA7, POTEE, POTEF, POTEG, POTEH, POTEI, POTEJ, POTEM, PPFIA4, PPP3R2, PSAT1, PSMD5, PTGFR, QNG1, QRFP, QSER1, RASD1, RBPMS2, REPS2, RGS11, RGS2, RIPOR2, RLN1, RLN2, RNF150, RRM2, RTN1, S1PR3, SERPIND1, SERPINE2, SFXN3, SLC16A3, SLC1A4, SLC1A5, SLC23A1, SLC2A12, SLC2A13, SLC45A2, SLC51A, SLC6A9, SLC7A11, SLC7A5, SPARC, SPATA6, SPIN4, SPOCK1, STC1, STING1, STON1, STOX1, SYDE2, SYT4, TARP, TCAF2, TCF19, TENM1, THRSP, TMCC3, TMEFF2, TMEM45B, TMPO, TMPRSS2, TNFRSF14, TNFRSF19, TPM2, TRIM49D1, TRIM49D2, TRPM8, TTN, TUBA1A, TWIST1, TYMS, UGT2B10, UGT2B11, UGT2B15, UGT2B17, UGT2B28, UGT8, ULBP1, UNC5A, UNC80, UTY, VSTM2L, VWA5B1, VWA7, WDR76, ZNF367, ZNF506, ZNF608, ZNF681, ZNF93, ZP1, ZPLD1
